Paper: PMC11160413
Gene lists read by software from the paper's tables and supplementary files (Rummagene). Names were converted to human gene symbols, whatever the organism studied; row order is not kept.

Column: rcmb.2024-0009MA.nxml-Table_1-Gene
Genes (19): NAF1 TINF2 DKC1 KIF15 ZCCHC8 POT1 ABCA3 NOP10 NKX2-1 RTEL1 ACD MUC5B NHP2 PARN SFTPA1 RPA1 TERT SFTPC SFTPA2
